Gene lists read by software from the paper's tables and supplementary files (Rummagene). Names were converted to human gene symbols, whatever the organism studied; row order is not kept.

Genes (168): ADCK1, ADGRD1, ADPRHL1, ANKRD9, ARHGAP24, ASPH, ATP1B1, ATP2A2, AZIN1, B3GNT7, BCL11A, CACNA1C, CACNA1D, CALCRL, CAMK2D, CANX, CASQ2, CASR, CAV1, CAV2, CCDC141, CCNL1, CDC23, CDH11, CDH2, CDH6, CDKN1A, CHRM2, CNOT1, CNTN3, COL4A3, CREBBP, CRIM1, CSMD1, DGLUCY, DKK1, DLEC1, DPT, EOMES, EPS15, FADS2, FAT1, FERMT2, FGFR1, FHOD3, FIGN, FLRT2, FNDC3B, FRMD4B, GALNT8, GAREM1, GBF1, GCKR, GFRA3, GINS3, GJA1, GMPR, GNB4, GOSR2, GPATCH2, GRIK2, HEATR5B, HEY2, HMGA2, HRCT1, ICMT, ID2, IGF1R, KCND3, KCNE1, KCNH2, KCNH8, KCNJ2, KCNQ1, KIAA1755, KLF12, KLHL38, KLHL42, KNSTRN, KRTCAP2, LAPTM4B, LIG3, LITAF, LMO4, LRCH1, MAPKAP1, MAPT, MCTP2, MED13L, MEF2D, MEIS1, MET, MICU2, MITF, MIX23, MKLN1, MRTFB, MYBPHL, MYH11, MYH7B, MYOCD, NACA, NAV2, NCOA2, NDRG4, NDUFA11, NEGR1, NEO1, NFIA, NKX2-5, NOS1AP, NRAP, OBSCN, OLFML2B, PAM, PAX2, PDE3A, PDZRN3, PHLDB2, PLEC, POP4, PPARGC1A, PPFIA2, PPIL1, PRDM6, PRKCA, RASSF3, RFX4, RGS6, RNF207, RNF220, SCN10A, SCN5A, SENP2, SERINC2, SETBP1, SIPA1L1, SKI, SLC35F1, SLC4A4, SLC8A1, SLIT2, SMARCAD1, SOX5, SP3, SPATS2L, SYNPO2L, SYT10, TAF2, TBX20, TBX3, TBX5, TCEA3, TCF4, TKT, TLE3, TMEM182, TP53I11, TTN, USP25, VTI1A, WIPF1, WNT11, XPO1, XPO4, ZFPM2, ZNF37A, ZNF800
Column: cvaa144_supplementary_data.xlsx-Table_1-Unnamed_5
Caption: an overview of loci and SNPs identified to date for these different parameters (see **Supplementary material online**)  Click here for additional data file

Genes (34): CASQ2, CDKN1A, CDKN2C, CRIM1, EXOG, FUT5, HAND1, ID2, IGFBP3, ITGA9, KCNE1, KLF12, LRIG1, MYL12A, MYOCD, NFIA, PLN, PRDM16, PRDM6, PRKCA, SCN10A, SCN5A, SETBP1, SETD6, SIPA1L1, SLC8A1, STRN, SYT1, TBX20, TBX3, TBX5, TKT, TTN, VTI1A
Column: cvaa144_supplementary_data.xlsx-Table_2-Unnamed_5
Caption: an overview of loci and SNPs identified to date for these different parameters (see **Supplementary material online**)  Click here for additional data file

Genes (47): ADPRHL1, ARHGAP24, BCAT1, BNIP1, CAMK2D, CAV1, CCNL1, CREBRF, EFNA1, EOMES, EPS15, FAT1, FERMT2, FGFR1, FIGN, FRMD4B, GJA1, HERPUD2, ID2, KCND3, KRTCAP2, LRCH1, MED13L, MEIS1, MICU2, MKLN1, MYBPHL, MYOCD, NAV2, OBSCN, PAM, PDZRN3, PHLDB2, SCN10A, SCN5A, SENP2, SKI, SLC35F1, SYNPO2L, TBX3, TBX5, TLE3, TMEM182, TTN, WNT11, XPO4, ZFPM2
Column: cvaa144_supplementary_data.xlsx-Table_3-Unnamed_7
Caption: an overview of loci and SNPs identified to date for these different parameters (see **Supplementary material online**)  Click here for additional data file

Genes (28): ARHGAP24, BNIP1, CAMK2D, FAT1, FRMD4B, IL25, KCND3, LRCH1, MEIS1, MICU2, MKLN1, MYBPHL, MYOCD, NAV2, PAM, PDZRN3, PHLDB2, SCN10A, SCN5A, SENP2, SH3PXD2A, SIPA1L1, SKI, TBX5, TMEM182, WNT11, XPO4, ZFPM2
Column: cvaa144_supplementary_data.xlsx-Table_3-Unnamed_8
Caption: an overview of loci and SNPs identified to date for these different parameters (see **Supplementary material online**)  Click here for additional data file

Genes (10): ARHGAP24, CAV1, ID2, ITGA9, MEIS1, SCN10A, SCN5A, SLC8A1, SOX5, TBX5
Column: cvaa144_supplementary_data.xlsx-Table_4-Unnamed_7
Caption: an overview of loci and SNPs identified to date for these different parameters (see **Supplementary material online**)  Click here for additional data file

Genes (42): BMP2, CASQ2, CAV1, CCDC141, CDKN1A, CDKN2C, CEP85L, CRIM1, DKK1, DLEC1, FAF1, FHOD3, GOSR2, HAND1, HEATR5B, IGF1R, KLF12, KLHL38, LRCH1, MAPT, MITF, MYH7B, NACA, NFIA, OLFML2B, PLN, PRKCA, SCN10A, SCN5A, SENP2, SETBP1, SIPA1L1, SLC35F1, SLIT2, STRN, TBX20, TBX3, TBX5, TKT, TNS3, USP25, VTI1A
Column: cvaa144_supplementary_data.xlsx-Table_5-Unnamed_7
Caption: an overview of loci and SNPs identified to date for these different parameters (see **Supplementary material online**)  Click here for additional data file

Genes (36): CACNB2, CASQ2, CDKN1A, CEP85L, CLCN6, CPEB4, CRIM1, DLEC1, EXOG, FADS2, FAF1, FHOD3, GSS, HEATR5B, HIVEP1, IGF1R, KLF12, LRCH1, MITF, MYH7B, NFIA, NSRP1, PRDM16, PRKCA, SCN10A, SCN5A, SENP2, SETBP1, SIPA1L1, SLC35F1, STRN, TBX5, TKT, TRIM63, USP25, VTI1A
Column: cvaa144_supplementary_data.xlsx-Table_5-Unnamed_8
Caption: an overview of loci and SNPs identified to date for these different parameters (see **Supplementary material online**)  Click here for additional data file

Genes (27): CASQ2, CDKN1A, CDKN2C, CRIM1, EXOG, HAND1, IGFBP3, KLF12, LRIG1, MYL12A, MYOCD, NFIA, PLN, PRDM16, PRDM6, PRKCA, SCN10A, SCN5A, SETBP1, SIPA1L1, STRN, SYT1, TBX20, TBX3, TBX5, TKT, VTI1A
Column: cvaa144_supplementary_data.xlsx-Table_6-Unnamed_7
Caption: an overview of loci and SNPs identified to date for these different parameters (see **Supplementary material online**)  Click here for additional data file

Genes (20): CDKN1A, CRIM1, EXOG, HEATR5B, KLF12, MYL12A, MYOCD, NFIA, PRDM16, PRDM6, PRKCA, SCN10A, SCN5A, SETBP1, SIPA1L1, SRPK1, SYT1, TBX5, TKT, VTI1A
Column: cvaa144_supplementary_data.xlsx-Table_6-Unnamed_8
Caption: an overview of loci and SNPs identified to date for these different parameters (see **Supplementary material online**)  Click here for additional data file

Genes (42): ANAPC7, ANKRD9, ATP1B1, ATP2A2, AZIN1, CASR, CAV1, CNOT1, CREBBP, FADS1, FADS2, GBF1, GFRA3, GMPR, GOSR2, KCNE1, KCNH2, KCNJ2, KCNQ1, KLF12, LAPTM4B, LIG3, LITAF, MRTFB, NCOA2, NDRG4, NME7, NOS1AP, NRAP, PLN, PM20D1, PRKCA, RNF207, SCN5A, SLC35F1, SLC4A4, SLC8A1, SMARCAD1, SP3, SPATS2L, TCEA3, ZNF37A
Column: cvaa144_supplementary_data.xlsx-Table_7-Unnamed_7
Caption: an overview of loci and SNPs identified to date for these different parameters (see **Supplementary material online**)  Click here for additional data file

Genes (36): ANAPC7, ANKRD9, ATP1B1, ATP2A2, CAV1, CEP85L, CNOT1, CREBBP, ELP6, FADS2, GBF1, GMPR, KCNAB2, KCNE1, KCNH2, KCNQ1, KLF12, LAPTM4B, LIG3, LITAF, NCOA2, NME7, NOS1AP, OLFML2B, PRKCA, RNF207, RPL22, SCN10A, SCN5A, SH2D1B, SLC19A2, SLC35F1, SLC4A4, SLC8A1, TRPM7, TTN
Column: cvaa144_supplementary_data.xlsx-Table_7-Unnamed_8
Caption: an overview of loci and SNPs identified to date for these different parameters (see **Supplementary material online**)  Click here for additional data file

Genes (13): ATP1B1, KCNE1, KCNH2, KCNQ1, LITAF, NOS1AP, PRKCA, RNF207, SCN5A, SETD6, SLC35F1, SLC8A1, TTN
Column: cvaa144_supplementary_data.xlsx-Table_8-Unnamed_7
Caption: an overview of loci and SNPs identified to date for these different parameters (see **Supplementary material online**)  Click here for additional data file

Genes (17): ATP1B1, CEP85L, CNOT1, EXOG, KCNE1, KCNH2, KCNQ1, LITAF, NME7, NOS1AP, RNF207, SCN10A, SCN5A, SETD6, SLC19A2, SLC8A1, TTN
Column: cvaa144_supplementary_data.xlsx-Table_8-Unnamed_8
Caption: an overview of loci and SNPs identified to date for these different parameters (see **Supplementary material online**)  Click here for additional data file

Genes (18): CDH2, CDKN1A, DPT, GALNT8, GINS3, HEY2, IGF1R, KLF12, LITAF, MEF2D, NDRG4, NFIA, NOS1AP, SKI, SOX5, TBX3, TCEA3, XPO1
Column: cvaa144_supplementary_data.xlsx-Table_9-Unnamed_4
Caption: an overview of loci and SNPs identified to date for these different parameters (see **Supplementary material online**)  Click here for additional data file

Genes (91): ACHE, ADCK1, ADGRD1, ALG10, ALG10B, ASPH, B3GNT7, BCAT1, BCL11A, CACNA1C, CACNA1D, CALCRL, CANX, CAV2, CCDC141, CD34, CD46, CDC23, CDH11, CDH2, CDH6, CEP85L, CHRM2, CNTN3, COL4A3, CPNE8, CSMD1, DGLUCY, FADS1, FHOD3, FLRT2, FNDC3B, FRMD4B, GAREM1, GCKR, GJA1, GNB4, GNG11, GPATCH2, GRIK2, HCN4, HMGA2, HRCT1, ICMT, KCNH8, KIAA1755, KLHL42, KNSTRN, LMO4, MAML1, MAPKAP1, MCTP2, MED13L, MET, MIX23, MKLN1, MYH11, MYH6, NDUFA11, NEGR1, NEO1, NKX2-5, PAX2, PDE3A, PLEC, POP4, PPARGC1A, PPFIA2, PPIL1, PRDM6, RASSF3, RFX4, RGS6, RNF220, RP1L1, SCN10A, SCN5A, SERINC2, SLC12A9, SLC35F1, SOX5, SRRT, SYT10, TAF2, TBX20, TCF4, TFPI, TP53I11, UFSP1, WIPF1, ZNF800
Column: cvaa144_supplementary_data.xlsx-Table_10-Unnamed_7
Caption: an overview of loci and SNPs identified to date for these different parameters (see **Supplementary material online**)  Click here for additional data file

Genes (130): AGBL4, AKAP6, AOPEP, ARHGAP10, ARMH3, ARNT2, ASAH1, ATXN1, BEST3, C1orf185, CAMK2D, CAND2, CASQ2, CASZ1, CAV1, CCDC92, CDK6, CDKN1A, CEP68, CEP85L, CFL2, CGA, CGNL1, COG5, CREB5, CUL4A, DGKB, DNAH10, DPF3, EPHA3, ERBB4, FAM13B, FBRSL1, FBXO32, FGF5, FRMD4B, GATA4, GJA1, GJA5, GMCL1, GNB4, GOPC, GOSR2, GTF2I, GYPC, HAND2, HCN4, HERC1, HIP1R, HSF2, HSPG2, IGF1R, IL6R, IRF2BPL, KCND3, KCNH2, KCNJ5, KCNN2, KCNN3, KDM1B, KIF3C, LHX3, LRIG1, LRMDA, LRRC10, MAPT, MBD5, MEX3C, MYH7, MYO18B, MYOCD, NACA, NAV2, NEURL1, NKX2-5, NR3C1, NUCKS1, OPN1SW, PAK2, PHLDA1, PHLDB2, PITX1, PITX2, PITX3, PKP2, POLR2A, PPFIA4, PPP2R3A, PRRX1, PSMB7, PTK2, RASSF8, RBM20, REEP1, REEP3, RPL3L, RPS2, SCMH1, SCN10A, SCN5A, SH3PXD2A, SLC25A26, SLC27A6, SLC35F1, SLC9B1, SLIT3, SMAD7, SNRNP27, SORL1, SPATS2L, SSPN, SUN1, SYNE2, SYNPO2L, TBX5, THRB, TTN, TUBA8, UBE4B, USP3, USP34, UST, WDR1, WIPF1, WNT3, XPO1, XPO7, XXYLT1, ZFHX3, ZNF462
Column: cvaa144_supplementary_data.xlsx-Table_14-Unnamed_7
Caption: an overview of loci and SNPs identified to date for these different parameters (see **Supplementary material online**)  Click here for additional data file

Genes (11): CAV1, HAND2, KCND3, NEBL, NEURL1, PITX2, PPFIA4, PRRX1, SH3PXD2A, TBX5, ZFHX3
Column: cvaa144_supplementary_data.xlsx-Table_15-Unnamed_7
Caption: an overview of loci and SNPs identified to date for these different parameters (see **Supplementary material online**)  Click here for additional data file

Paper: PMC7341169
